Paper: PMC12859515
Gene lists read by software from the paper's tables and supplementary files (Rummagene). Names were converted to human gene symbols, whatever the organism studied; row order is not kept.

Column: main.nxml-Table_1-Gene1
Genes (14): ACE, AGT, AGTR2, AVPR1A, AVPR1B, AVPR2, CCK, GCG, HCRTR1, HCRTR2, INS, INSR, NPY, REN
